Paper: PMC11353395
Source: Rummagene, which extracts columns of genes from supplementary tables. Genes are given as human symbols even where the study used another organism, and not in the table's order.

Column: geriatrics-09-00101.nxml-Table_1-Acronym
Genes (10): ALK, BRAF, CD274, EGFR, ERBB2, KRAS, MET, RET, ROS1, TP53
